Source: Rummagene, which extracts columns of genes from supplementary tables. Genes are given as human symbols even where the study used another organism, and not in the table's order.

Genes (82): ACLY ACTB ACTN4 ACTR2 ALDH18A1 ANP32E ANXA6 AP2B1 ARPC2 ATP1A1 ATP2B1 ATP5F1A BPNT1 CAND1 CAPZB CCN1 CCN2 CCT4 CCT7 COL6A2 COPB1 CORO1C CTHRC1 CYFIP1 DARS1 EFEMP2 ETF1 ETFB EZR FBLN7 GFPT1 GNAI2 GPI HP1BP3 HSPA9 IQGAP1 KARS1 LBR LIN7C MDH1 MOGS MYADM NID2 NPEPPS NT5E PDXDC1 PGK1 PKM PLOD1 PLOD2 PPIB PPP2CA PPP3CA PRNP PSIP1 PSMB3 PSMB7 PSMD2 PSMD5 RAB10 RAP1A RARS1 RHOA RPL13A RPL23 RPL23A RPL5 RPS11 RPS14 RPS4X SEC22B SERPINE1 SLC2A1 TALDO1 TMEM43 TNFRSF11B U2AF2 UGP2 WARS1 XPO1 YBX1 YWHAQ
Column: mmc1.xlsx-SuppTab3-Name
Caption: Multimedia component 1

Genes (30): ACAA2 ADK ALDH7A1 ANXA6 AP2B1 ATP1A1 CAPZB CRYZ EFEMP2 EZR FGA FH GNAI2 HHIPL2 HSP90AA1 IQGAP1 MATN1 ME1 NDRG2 NDUFS1 NID2 NT5E PKM PSMD2 PTGIS SELENBP1 SERPINE1 TALDO1 UQCRFS1 YWHAQ
Column: mmc2.docx-0-Gene_Name
Caption: Multimedia component 2

Paper: PMC8113022
